Paper: PMC9312970
Gene lists read by software from the paper's tables and supplementary files (Rummagene). Names were converted to human gene symbols, whatever the organism studied; row order is not kept.

Column: biomolecules-12-00927.nxml--Gene_Name
Caption: to β-actin. The sequences of qRT-PCR primers for the genes examined are listed in **Table A1**  Primer sequenceβ-actinNLRP3TLR4GSDMDCaspase-1IL-1βIL-18Nrf2HO-1NQO1GCLCGCLMTNF-αHMGB1
Genes (9): GCLC, GCLM, GSDMD, HMGB1, HMOX1, IL18, NLRP3, NQO1, TLR4
